Source: Rummagene, which extracts columns of genes from supplementary tables. Genes are given as human symbols even where the study used another organism, and not in the table's order.

Genes (203): TDRD3, NUCLEOLIN, SRSF6, HMGB2, MATR3, SMU1, ZNF207, SCNM1, EIF3L, VIM, SLU7, TFIP11, AKAP8L, IGF2BP3, PHF5A, ACIN1, WDR83, ZFR, KHSRP, SNRNP70, SNRPA, PPWD1, DHX9, BUB1, DDX17, SPPL3, SPEN, KIF16B, SF1, CELF2, TBC1D1, CCNK, MFSD11, EIF2S2, KPNA2, CCAR2, SRRM1, SRP19, LPAR1, DDX3X, AQR, RBMS1, DNAJC8, CWF19L1, DDX6, SF3B6, FAM131B, LSM6, CLASRP, RACK1, DEK, ILF2, PRPF38B, SNRNP25, IGF2BP1, STRBP, ECM2, FAM32A, SRPK1, SRPK2, DNAJC6, SFSWAP, MAGOH, FKBP3, C1QBP, SRSF3, MSI1, MRPS10, PPM1G, RNPS1, DDX39A, DDX19B, SNIP1, LSM1, TAF6, RBPMS2, SRSF10, LSM8, XAB2, SNRNP27, THOC5, ZFP36L1, MOV10, DIDO1, RBFOX2, SNRPB2, HTATSF1, DHX35, INTS1, FRG1, RBM26, TPX2, PHRF1, CFAP20, INIP, U2AF1, TRNT1, SNRPC, TNPO1, TET1, SREK1, ESS2, CLK1, INTS3, CD2BP2, ACSBG2, SRRT, EP400, LSM7, EWSR1, CWC25, MFAP1, SNRNP35, SRSF5, PPIL3, TOPORS, FUBP1, EIF3I, CWC27, LSM3, CCDC12, IFT46, THOC7, GCFC2, GPATCH1, SF3B5, EEF1A1, RBM17, LUC7L3, RBM15, ISY1, MRPL22, BCAS2, PRKRA, TOP1, NAA38, PPIL1, HMGB1, PNISR, SRSF2, SNRPA1, ESF1, SNRNP48, ZCCHC8, BUB3, LSM2, THOC1, MEX3B, CHERP, CELF1, PRP4K, SSB, THOC2, CWC22, TPR, NOVA1, CTNNBL1, SRSF11, PPIE, SRSF4, ZC3H13, TRIR, HMGB3, SRSF7, DDX1, U2AF2, DDB1, EIF3E, GRSF1, SRP9, MRPS5, ILF3, PNN, QKI, U2SURP, TTF2, DHX16, RNGTT, INTS11, DNMBP, RBFOX1, EFTUD2, PRPF31, PRCC, PSIP1, THOC3, PUF60, SRP68, LSM10, SAFB, LSM4, NDUFA1, TUBB, SYF2, TARDBP, SRSF1, LSM11, DDX21, ZC3H18, EIF3A, WTAP, PRPF38A, RBM22
Column: srep12946-s7.xls-SFs-Gene_Name
Caption: Supplementary Dataset 6

Paper: PMC4528194
